Paper: PMC11094082
Gene lists read by software from the paper's tables and supplementary files (Rummagene). Names were converted to human gene symbols, whatever the organism studied; row order is not kept.

Column: 41408_2024_1066_MOESM1_ESM.pdf-1-NUP98
Genes (5): HMGB3 HOXA9 NSD1 PRRX2 TOP1

Column: 41408_2024_1066_MOESM1_ESM.pdf-2-NUP98
Genes (10): CCDC28A DDX10 HHEX HOXA11 KDM5A KMT2A LNP1 PSIP1 TNRC18 TOP1
